Paper: PMC7382216
Source: Rummagene, which extracts columns of genes from supplementary tables. Genes are given as human symbols even where the study used another organism, and not in the table's order.

Column: pnas.2002193117.sd03.xlsx-Dataset_S3A_-_GO_0000398-Unnamed_2
Genes (32): CPSF7, DDX1, FUS, GEMIN5, GTF2F1, HNRNPA1, HNRNPA3, METTL3, NCBP2, NONO, PABPN1, PCBP2, PNN, RALY, RBM5, RBMX, SCAF11, SF3A1, SF3B3, SNRNP70, SNRPA1, SRRM1, SRRM2, SRSF4, SUGP1, SYMPK, TRA2B, U2SURP, UPF3B, WDR33, WDR77, ZCCHC8

Column: pnas.2002193117.sd03.xlsx-Dataset_S3B_-_GO_0045893-Unnamed_2
Genes (106): AKAP8L, AKT1, ARHGEF11, ARID1A, ASXL2, ATF1, ATF6, ATRX, BCL3, BCLAF1, BMPR2, CASZ1, CHD8, CLOCK, CREB1, CTNNB1, CXXC1, DCAF6, DOT1L, DTX3L, DVL2, DYRK1B, E2F7, ELL, ERBB2, ERCC6, FANK1, FGF2, FHL2, FLCN, FOXL2, FOXO1, GATA6, GDF7, HCFC1, HIPK2, HIVEP3, HMGA1, HOXD4, HYAL2, ICE1, IFI16, IKBKG, INO80D, IRF2BPL, JUP, KAT5, KDM1A, KDM3A, KMT2A, KMT2B, LPIN1, MAP3K2, MAPK3, MAPK7, MAPRE3, MED24, MEF2C, MET, MITF, NEK4, NFATC4, NFIB, NFIX, NIBAN2, NKX2-5, NR1I2, NRIP1, PAF1, PER1, PFKM, PIAS1, PKD2, PPP1R12A, PRKDC, PSEN1, RBM14, RBMX, RBPJ, RELB, RPS6KA4, RYBP, SLC9A1, SMAD3, SMARCA2, SMARCAD1, SOX9, SQSTM1, SSBP3, TAF15, TBK1, TCF20, TEAD1, TEAD3, TGFB1I1, TLX2, TP53BP1, TRIM16, WWTR1, XBP1, XRCC6, YAF2, YAP1, ZNF281, ZNF318, ZNF593

Column: pnas.2002193117.sd03.xlsx-Dataset_S3C_-_GO_0045892-Unnamed_2
Genes (84): ARID4A, ATXN1, BACH1, BCL11A, BCL3, BCL6, BCLAF1, BCLAF3, CC2D1A, CC2D1B, CCAR2, CCDC85B, CCND1, CHD8, CIC, CLOCK, CREB1, CTNNB1, CUX1, DAXX, DLX4, E2F7, EHMT1, EHMT2, ENO1, FHL2, FLCN, FLNA, FOXL2, FOXO1, FOXS1, GATA6, GATAD2A, GATAD2B, H1-5, HCFC1, HEXIM2, HMGA1, IFI16, IRF2BPL, KAT5, KDM1A, KLF12, LIMD1, LRRFIP1, MAX, MDM2, MEF2C, MITF, NCOR2, NEDD4L, NFIB, NFIX, NIBAN2, NKX2-5, NOC2L, NONO, NR1I2, PAF1, PER1, PML, PRICKLE1, PSEN1, RBPJ, RELB, SET, SMAD3, SMARCA2, SOX9, SPINDOC, TCF25, TENM2, TIMELESS, TLE1, TPR, TSC22D4, XRCC6, YAF2, ZBTB5, ZNF281, ZNF318, ZNF536, ZNF586, ZNF608
